Source: Rummagene, which extracts columns of genes from supplementary tables. Genes are given as human symbols even where the study used another organism, and not in the table's order.

Genes (10): TRIO, KCNJ2, OPCML, ABAT, KCNJ16, DNAH5, NTM, SNRPN, RBFOX1, UBE3A
Column: LSA-2024-02949_review_history.pdf-1-Gene

Paper: PMC11632063
